Paper: PMC4039741
Source: Rummagene, which extracts columns of genes from supplementary tables. Genes are given as human symbols even where the study used another organism, and not in the table's order.

Column: v1.xml-Table_2-Gene
Genes (20): CNOT3, DHX38, DHX9, DIS3, FIP1L1, HNRNPA1, PCF11, PRPF40B, RANBP2, SEH1L, SF3A1, SF3B1, SRSF1, SRSF2, SRSF6, SRSF7, U2AF1, U2AF2, XPO1, ZRSR2
